Paper: PMC8312579
Gene lists read by software from the paper's tables and supplementary files (Rummagene). Names were converted to human gene symbols, whatever the organism studied; row order is not kept.

Column: NIHMS1722137-supplement-3.xlsx-Sheet1-Table_S2_Related_to_Figure_1_2_3_5_6_S5_and_S7_PCR_primers_used_in_this_study
Caption: PCR primers (**Table S2**)
Genes (15): NGFR PROM1 SMARCA4 NKX2-2 GAPDH NR0B1 NPY1R SMARCB1 FOXO1 PAPPA EWSR1 EZH2 NELL2 SMARCC1 STAT3
